Gene lists read by software from the paper's tables and supplementary files (Rummagene). Names were converted to human gene symbols, whatever the organism studied; row order is not kept.

Genes (7): LAMB2 ACTN4 NPHS1 WT1 CD2AP NPHS2 TRPC6
Column: v1.xml-Table_1-Gene

Paper: PMC4380145
